Source: Rummagene, which extracts columns of genes from supplementary tables. Genes are given as human symbols even where the study used another organism, and not in the table's order.

Genes (6): BAG6 C6orf47 CLIC1 MSH5 PLEKHM1 PRB3
Column: v1.xml-Table_3-Subject

Paper: PMC6039977
